Gene lists read by software from the paper's tables and supplementary files (Rummagene). Names were converted to human gene symbols, whatever the organism studied; row order is not kept.

Genes (10): CBL, RUNX1, ETV6, SRSF2, IDH1, SF3B1, EZH2, IDH2, U2AF1, DNMT3A
Column: fonc-13-1199023.pdf-2-Unnamed_1

Genes (8): NRAS, SRSF2, IDH2, ETV6, IDH1, EZH2, KRAS, U2AF1
Column: fonc-13-1199023.nxml--Unnamed_0
Caption: in the IPSS-M high or very high risk groups except for SF3B1 mutation ( **Table 2**)  Frequency of mutations in the different IPSS-M categoriesRNA SplicingSRSF2U2AF1DNA MethylationIDH1IDH2Chromatin modificationEZH2Transcription regulationETV6DNA repairSignal transductionNRASKRAS

Paper: PMC10233005
